Paper: PMC12024652
Gene lists read by software from the paper's tables and supplementary files (Rummagene). Names were converted to human gene symbols, whatever the organism studied; row order is not kept.

Column: biomolecules-15-00549.nxml-Table_2-Protein
Genes (9): OGT PELI1 PLK1 RIPK1 RIPK3 STUB1 TNFAIP3 TRIM25 USP22

Column: biomolecules-15-00549.nxml-Table_3-Protein
Genes (5): ITCH MLKL RIPK3 STIM1 USP21
